Paper: PMC7183333
Gene lists read by software from the paper's tables and supplementary files (Rummagene). Names were converted to human gene symbols, whatever the organism studied; row order is not kept.

Column: ott-13-3335.nxml--Mutated_Gene
Caption: the differential distribution of the mutant genes between the two groups. As listed in **Table 1**  Differential Genes with Higher Mutation Rate in PM Patients#PCLO#STARD9#HMCN1#BIRC6#DNAH11#SYNE1#CDC27KMT2BWDR87EPHA6FAT4FLG2#PTPRTFNDC1ACANAFF2ANKRD24ARHGEF40ARMC4ATP2B1C15orf39DOC2BFAM221BGRM1GUSBHELZHHIPL1HIVEP2HNRNPLMAP3K13MYH3MYO18ANAALAD2NUP107PDZD2PLCH2PLEKHA7PPP1R3APXDNRTEL1RYR3SYVN1TNIP1VPS13DZFHX3ZNF716ZNF728MAST4DOCK2
Genes (41): ZFHX3, FNDC1, MAP3K13, ZNF716, HELZ, MYH3, TNIP1, GUSB, ANKRD24, HIVEP2, NAALAD2, RYR3, EPHA6, ATP2B1, PPP1R3A, AFF2, HHIPL1, DOCK2, ZNF728, MAST4, ACAN, SYVN1, HNRNPL, KMT2B, PXDN, MYO18A, ARHGEF40, PRMT2IP, PLEKHA7, PLCH2, RTEL1, PDZD2, FLG2, DOC2B, VPS13D, ODAD2, FAT4, GRM1, WDR87, FAM221B, NUP107
